Source: Rummagene, which extracts columns of genes from supplementary tables. Genes are given as human symbols even where the study used another organism, and not in the table's order.

Genes (22): ALDH1A2, CCL2, CCL22, CD1D, CD2, CD247, CD27, CD38, CD3D, CD5, CEBPA, CPVL, FYB1, GPR83, ICAM1, IL15, IL18, PPARG, RASAL3, RGS16, TCF7, TSPAN5
Column: v1.xml-Table_2-Gene_name

Paper: PMC9354142
